Paper: PMC8781347 (part 2 of 2)
Source: Rummagene, which extracts columns of genes from supplementary tables. Genes are given as human symbols even where the study used another organism, and not in the table's order.

Column: sbab092_suppl_supplementary_table.xlsx-Suppl_Table_6-Unnamed_6; sbab092_suppl_supplementary_table.xlsx-Suppl_Table_6-Unnamed_8
Caption: another psychiatric disorder, somatic disorder affecting brain function, or IQ < 70 were excluded. **Supplementary table 1**  Click here for additional data file
Genes (503): DRC11, ACAN, ANK3, CYP4X1, EDNRB, S100A16, GPX7, EPHA3, GCLM, ZDHHC23, RUNX1T1, FOXB1, LEMD1, TAB2, MAGED4, PEX5L, ACVR1B, DCT, CDK2AP1, PDE1A, RIMBP2, PRCP, CTSO, KCNK12, PDZD4, FAM180B, SHISA2, PPFIA2, ADD2, TTC9, KIF26B, NELL1, RASGRP2, DLG3, RAB11FIP4, CATSPERG, CHPT1, CD164, NARF, MAPK13, BCL11B, KCNQ3, KCNJ8, NR4A3, CHD3, FMOD, SLC39A14, SAMD9, RAB31, VAMP3, ZNF71, ICAM1, SEPTIN5, EEF1A2, C1QL3, GLS2, OSBPL11, F3, ARL9, STOX1, COL25A1, PLCXD2, EPHA10, PDE7B, TMEM196, HERC5, KAT2B, DOK4, TMT1B, APOD, ZNF382, ME1, TMEM119, NEUROD6, NGFR, CARD16, GRK3, CACNG2, KCNV1, KIF12, ZNF385B, GALNT14, MPV17L, ANKRD42, EFHB, TNFAIP2, PRR5L, ADAM28, SERPINA3, MPP3, DDR2, IGFBPL1, PDGFRA, BEX5, TRPM3, DUSP4, SYT16, MCF2L, AP3B2, RANBP3L, STMN2, ANP32A, LHFPL3, ZFTA, APLN, MAN1C1, MEGF10, LMO1, NUDT4, NYAP2, THRB, SQOR, NR4A2, GREM2, EPHX1, IPCEF1, CHDH, RBFOX2, VCAM1, H3C6, FGF9, SIRPA, TRIM46, MICAL1, SHANK2, HEG1, LSM11, MYO5A, HYCC1, GAL3ST4, SLC13A5, SCN3B, CX3CL1, STMN1, L1CAM, ZNF534, F2RL1, SBK1, SPART, CXCL3, TIPE1, ST3GAL6, CACNB3, TMEM151A, TBX18, ZBTB8A, PCDHGB6, VASH2, C10orf105, OBSCN, PRKCE, CDHR3, RGS7BP, CHI3L2, SH3BP5, GNG2, TRIL, MAP3K9, CAMKK2, CCDC136, PLCXD1, SFRP4, KIF5A, LAP3, DACT1, UNC5D, ABCC6, TMEM44, SYT13, LRCH1, TAFA2, DAB1, FLI1, BCKDHB, NREP, GBP5, NAALAD2, CTTNBP2, HIC2, CNTN5, PCDH11Y, ITM2B, GRIN2B, OAS2, SLC7A8, OPCML, CARMIL3, NALF1, SLITRK1, SERPINE3, FAM241A, SLC4A10, FOXC1, XAF1, ZNF737, VASH1, LTF, NTSR1, OMD, FGF13, SLC4A11, AGTPBP1, FXYD7, WARS1, ZBTB18, NOL4, LRRTM1, SEMA3E, GALNT5, SCRT2, ATL3, GSTM1, SLC41A1, PPP1R3D, IGSF9, PLA2G4A, CACNG4, STK26, RSKR, SYPL2, CXCL6, GPC2, PDCD1LG2, DRAXIN, FXYD1, NCEH1, DOCK10, NTS, TMSB15A, ALDH3B1, KIAA1755, CILP, PPIC, CFAP97D2, FAR2, DDX60, PLPP3, HMGCLL1, ST6GAL2, TMEM176B, KCNJ16, GNGT1, ABRACL, OAS1, GMIP, IGIP, SESN1, NECTIN1, PIR, SLC7A6, SEMA5A, UGT2B7, MTMR10, EMILIN1, PLPP1, SAMD9L, NMI, HCN3, SLIT1, CHRFAM7A, ISLR, PRKCD, PGAM2, SMTNL2, RGS22, HADHB, B4GALNT3, BACH2, TNFAIP6, PLXNA4, BCL11A, NQO1, FTH1, LRRC17, CACNA1E, STXBP1, RTN1, SEPTIN3, TMEM100, CACNA2D3, DDO, GPR37L1, FRMD4B, AFMID, CXCL8, DOCK9, TUBA1A, CSRP1, OGFRL1, CYRIA, GRIA2, DDIT4L, CHRNA9, CLDN6, ANGPTL7, MYRF, YWHAG, DENND2D, CHST9, KCNJ10, ETFB, FARP1, TF, RNF144A, STN1, CHRNB2, CHRM5, EMX1, LCA5L, PLCL2, CHRNA3, MEAF6, LIMD2, EFCAB14, FCHO1, SPOCK3, ME3, HUNK, DST, CAMK1D, SLA, SNCA, GRAMD2B, UNC79, GRM2, SLC47A2, ATP8A1, P2RY2, ENTREP1, ENTPD2, CACNG8, COXFA4L3, PMEL, CXCL1, SLC7A11, DCLK3, NUDT4B, SLC19A3, BAG2, CHD5, PIGV, R3HDM1, NDST4, CSRNP3, SINHCAF, RAB3A, BCL7A, CENPW, SOX11, FAM117B, CES4A, AR, CNGA4, CAMK4, TUBB, TOR1AIP1, UCK2, IRS2, TMEM74, G6PC2, SH3GL3, ATP1A3, ISLR2, NEK7, GABRA3, CLIC4, CNTN2, CCSER1, ASXL3, L3MBTL1, HOOK1, HDIP1, SERPINE2, GRIP1, ZSCAN2, COL1A2, PAIP2B, CNTF, FLT3, SP100, SAT1, EPHA7, LAMA4, ELAVL4, DSC3, CHRNA7, GBP3, MR1, PCDH11X, APLNR, EPHA6, TYRP1, SMIM17, SLC24A2, B3GALT2, SPP1, CSF1R, CA3, SLC6A15, NRN1, AKAP19, GALNTL6, YJEFN3, PAK5, LPAR1, SERPINA5, BICDL1, HTR1A, BICC1, SLFN11, AQP4, SLC8A2, PCLO, HS6ST3, JPT1, PTPRO, ACVR1C, SNAP91, HAPLN2, FBN3, CTSV, POLR2M, SCUBE1, MYCBP, RGN, CALHM5, SMAGP, GDA, RGS3, AMIGO2, GATA2, ZNF608, DDX60L, CDH3, EGR2, CDH9, OGN, LPAR2, ZC2HC1A, GPR176, SCAI, GPR85, BNC1, OAS3, FLT1, LOXL4, GASK1B, SRPX, SLFN12, TMSB10, FRMPD4, AHI1, ZNF560, ZDHHC11B, ST8SIA2, FAM131B, PHACTR1, SEMA6C, KCNB2, MBNL3, DPF1, HAPLN1, GJB6, ITPRID2, KRT19, S100A6, YEATS2, ELOVL7, SLC22A3, ADAMTS4, SHTN1, OASL, STRADB, COMT, ENDOD1, MUC3A, ARHGEF26, LDLRAD2, SORL1, CDH13, RGS7, IL17RB, PDIA2, MTMR7, CCN4, SLC45A2, CD274, SLC16A4, LRRC7, ABCC5, SULF2, NBEA, SUMF1, HECW1, YBX1, TMEM179B, TNFRSF25, TRIM6, FRMD4A, FANCA, CELF5, ARPP21, TTC39A

Column: sbab092_suppl_supplementary_table.xlsx-Suppl_Table_9-Suppl_Table_9_Differentially_expressed_DE_genes_in_SCZ-R_vs_SCZ-NR_astrocytes_targeted_DE_analysis; sbab092_suppl_supplementary_table.xlsx-Suppl_Table_9-Unnamed_8
Caption: another psychiatric disorder, somatic disorder affecting brain function, or IQ < 70 were excluded. **Supplementary table 1**  Click here for additional data file
Genes (72): TAT, PPFIA1, TSPOAP1, GGT1, UNC13B, GCLC, GRM1, PPFIA4, GRIK5, MTHFS, GRIK2, AADAT, SYT1, RASGRF1, DGLUCY, GRIA1, GJA1, GAD1, SLC1A6, ALDH5A1, GIPC1, GLS2, GRIK4, GLUL, APBA1, TRPV1, HOMER2, STX1A, GLUD2, BDNF, GRM8, PPFIA3, GOT1, ALDH18A1, GRIK1, VAMP2, SNAP25, SRR, GRIP2, GRID2, GCLM, SYNDIG1, SLC1A1, GOT2, GRIK3, GRID1, SLC1A3, HIP1, NTRK2, GLUD1, GRM5, NAGS, CLN8, GRM7, AKAP5, CAMK2A, GLS, RIMS1, SLC25A12, PLCG1, SLC17A7, GRM2, RAB3A, NFKBIE, SLC1A2, SLC38A2, GRM3, SFXN1, PPFIA2, STXBP1, KCNJ10, FPGS

Column: sbab092_suppl_supplementary_table.xlsx-Suppl_Table_10-Unnamed_6
Caption: another psychiatric disorder, somatic disorder affecting brain function, or IQ < 70 were excluded. **Supplementary table 1**  Click here for additional data file
Genes (422): EHD4, ESYT3, C1orf174, GEN1, ANKS1B, MBLAC1, B3GALT5, RASSF10, CHI3L1, TPRG1L, TMTC2, SCN1A, ZNF589, H1-0, VIPR2, SELL, TRIM6, BTN3A2, NIPSNAP3B, LZTS1, BUB1B, HACD4, PCDH17, PIM1, SPRY2, SLC38A1, PPP1R1C, GASK1A, TECPR2, ANKRD34B, HNMT, MARVELD2, DLX1, AKR1C1, ENTPD1, MYC, RAB23, CCDC180, ACTN2, PTPRO, ANKFN1, RSAD2, CAPN14, SNCAIP, ERICH3, BRSK1, FSTL5, DUSP4, ZNF780B, ADAM28, NLRP14, ADAMTS1, ABCB11, KCNN3, ERMN, ADGRL2, SCGB2B2, RGS8, LMX1B, STK31, RNF152, CCDC125, HERC6, CCDC3, CCDC163, FREM1, AVIL, LNX1, OAS2, COXFA4L3, RGS5, TMEM130, AKR1C2, SYT6, PRRG3, IFIT3, ZNF154, AFF3, DHFR, HLA-DMB, CADPS2, XPOT, FRAS1, MKI67, SLC15A3, MFSD6, PSRC1, SLC27A6, H4C8, MEGF11, ARLN, CNR1, PIK3AP1, CARD6, PNOC, GTF2IRD2, KCNMB3, VCAM1, MYD88, PFKFB2, SP9, MCC, CA9, DDIT3, HMSD, IYD, MAP2K5, GALNT13, LRRCC1, ZMYND12, ALDH1A1, MEDAG, AFAP1, BDNF, PCDH15, HLA-DQA2, CIT, MBNL3, KLF15, CEMIP, HSPA5, NASP, NTN4, MX2, CCDC89, THSD1, SLC17A7, PPP2R5B, CRX, TENM3, SDC2, FOLR1, CARMIL1, DUSP6, PLBD1, FAM133A, SPESP1, SPOCD1, AMOT, ACSL5, SALL3, SYT5, COLGALT2, PPM1H, HELLS, PDGFB, SRRM3, TUNAR, TPH1, ABHD1, ETV5, SIX1, FMOD, HHIP, CC2D2B, TAC1, ECHDC2, GDF7, PCDHGA6, ZNF662, DNAI2, IFI44, RNASEL, STXBP5L, ZNF789, PRKCH, FAM131B, EML6, THEM4, PI15, GABRQ, LIN7A, BCL6B, CARD16, MARCHF1, MMP15, GUCY1A2, RSPO2, DYNLRB2, RNLS, TM4SF1, MSMP, ZNF630, CACNG4, DOK6, CPQ, CCDC152, PMP2, RALYL, ASB9, CTSS, CASP1, ACTA2, LINGO1, SPX, ZDBF2, NOTCH2NLC, VWA5B1, ABCG4, SEZ6, SV2C, GREM2, MAP1LC3C, MX1, SOX5, BACH2, DIRAS2, KLHDC7B, GPR101, CNTNAP3B, ZIC5, EHHADH, DKK2, ACE, PDK1, DAP, CXADR, DPYSL5, ZXDA, SLC25A18, AGBL4, LPL, NKAIN2, MYO7A, GFPT1, LEPR, MXRA5, SEMA3E, PENK, LRP2BP, L3MBTL4, PABIR3, OPN3, PTGS1, ZNF470, DNAJA4, OPRM1, GRID2, ARHGEF5, CAVIN2, TMEM144, ZNF536, RANBP3L, IRAK1BP1, TSACC, SLC6A17, IFI44L, SETD6, TRIM14, RCVRN, MKNK2, SLC2A5, DNAJC30, SPR, SLC15A2, PTH2R, GPC5, LRP8, IFT70A, INSYN2A, THEMIS, IL33, FSBP, IBSP, SCAND3, THSD4, PIGM, ZAR1L, NECAB1, DDN, CAPG, SYT1, GTF3C6, EPSTI1, CDH20, OCIAD2, CASQ2, THUMPD3, NMNAT2, LRRC7, HMGA2, CKMT2, HNRNPM, PHKA1, SERPINA5, FAIM2, NIM1K, GBP4, ADGRG2, PLD1, PCDHGB7, NMI, RIMS4, OAS3, TRANK1, PRMT6, CXCL10, ABHD6, CPNE4, MYOZ2, GRB14, AOC3, PDE1A, AKAP3, RBP1, SERPINI1, TMEM63C, CCL28, PCDHA11, FGD3, MSX2, MSTN, EFNA5, AK5, ABCC2, PHF11, OAS1, NRG3, ATF3, PIGB, RASGRP1, DUSP5, CDKN1A, CFAP95, C1orf87, LGI1, HAS2, JAG1, ADAMTS9, GVQW3, COL26A1, IGSF11, KMO, DGKB, SGCD, F13A1, TMEM97, GJA3, TET1, CYSLTR2, TMEM220, ANGPTL1, FLACC1, RGS16, ABCG1, PRR5L, RAI2, PLCL1, RTP4, FERMT1, AGAP2, ABRAXAS1, ERN1, LANCL3, LRP2, UNC13A, MYL1, SFMBT2, NRG1, ZNF891, TMCC3, TSEN2, PTCHD1, KIF13B, KCNK13, CA3, HSBP1L1, SLC35F2, KLHDC7A, CXCL14, PCDHGA7, SERTM2, FAM111B, SELENBP1, TMEM198, IFIT1, ALG10B, GSTO2, RARRES1, SYT9, GYS1, SOX6, TMEM151B, DMTN, UBE2L5, SPRED3, DCHS1, TOP2A, COL4A3, RGPD1, BANK1, WDR35, SLC26A7, DCHS2, KCNJ10, HYOU1, SLFN13, CDC20, PDCL3, FAM13A, ZIC1, NIBAN1, RHCG, SPRY1, SLC24A1, METRN, RWDD2B, LRRTM2, LRRC63, RGS4, TRPC4, SMIM10, RAPGEF5, TBC1D15, GATM, CENPF, ZNF33B, FRMD3, FAIM, CADM2, WNT2B, DDIT4L

Column: sbab092_suppl_supplementary_table.xlsx-Suppl_Table_10-Unnamed_8
Caption: another psychiatric disorder, somatic disorder affecting brain function, or IQ < 70 were excluded. **Supplementary table 1**  Click here for additional data file
Genes (427): DDN, MMP15, AFAP1, KLHDC7B, MEDAG, ZNF789, RIMS4, CARD6, RSAD2, CASQ2, ZXDA, COL26A1, LINGO1, HLA-DQA2, PDGFB, GASK1A, FLACC1, HERC6, DAP, CYSLTR2, SLC2A5, ERMN, NMNAT2, FAM131B, RARRES1, CEMIP, ESYT3, SYT9, PRRG3, ERICH3, PCDHA11, BACH2, CFAP95, IYD, RGS4, CRX, MYO7A, CA9, GALNT13, SRRM3, THUMPD3, TMEM97, HMSD, FRMD3, TECPR2, SELL, CA3, AK5, BDNF, TOP2A, SPR, FAIM2, SETD6, ABCG4, SERPINA5, TRIM14, PENK, L3MBTL4, ZNF662, CXADR, PCDHGA6, CDC20, C1orf174, PLD1, TMEM130, TSEN2, CAVIN2, LRP2BP, SLC25A18, XPOT, PMP2, GSTO2, ACTA2, PPP2R5B, FGD3, THEM4, SLC27A6, GTF2IRD2, CENPF, RAI2, PCDH15, THEMIS, KCNMB3, PNOC, PSRC1, SFMBT2, UBE2L5, TMEM144, EHHADH, ENTPD1, NMI, TMEM63C, SLC17A7, CPNE4, IL33, NTN4, ACE, SCAND3, RGPD1, SPRED3, CACNG4, CIT, KIF13B, DNAJC30, HACD4, FREM1, EHD4, OAS3, MEGF11, TUNAR, HHIP, TMTC2, PPM1H, SEZ6, GYS1, HAS2, MX2, ANKS1B, ABRAXAS1, SV2C, RGS5, ADAMTS9, DOK6, CCDC125, SLC35F2, COXFA4L3, LEPR, RGS8, NIPSNAP3B, SCGB2B2, ANGPTL1, CAPG, SNCAIP, FOLR1, MYOZ2, IFIT1, PTGS1, CCDC152, LRRC63, NKAIN2, AOC3, FAM13A, MYL1, RBP1, MBNL3, MX1, HELLS, CHI3L1, SLC15A3, BCL6B, HNRNPM, NIBAN1, DGKB, MT-ND3, ADAMTS1, SPRY2, DIRAS2, PLCL1, DNAI2, LRRCC1, PRR5L, EFNA5, SOD2, ABHD6, ZNF154, CCDC89, ANKFN1, CARMIL1, TRPC4, TENM3, PIK3AP1, PPP1R1C, DUSP4, FAIM, KLF15, FAM111B, ERN1, ZNF33B, BANK1, MXRA5, MT-ATP8, ANKRD34B, BRSK1, ETV5, RHCG, MCC, GABRQ, SLC15A2, SLC24A1, HMGA2, H4C8, KMO, DCHS2, SYT6, TMEM220, SP9, RTP4, PDK1, COLGALT2, TPRG1L, SPRY1, PCDHGB7, STXBP5L, TRIM6, AKR1C1, COL4A3, MKI67, SOX6, RCVRN, ALG10B, FSBP, CKMT2, DLX1, DHFR, CCDC3, ADAM28, GUCY1A2, IBSP, ZNF536, PCDH17, CCDC163, DKK2, KCNN3, SPESP1, FRAS1, SDC2, ZNF891, ACSL5, IFIT3, BTN3A2, ZDBF2, GPR101, MYD88, CASP1, PDCL3, MSX2, MAP2K5, DCHS1, INSYN2A, F13A1, KLHDC7A, LZTS1, FERMT1, AMOT, VCAM1, ZMYND12, ARLN, DUSP5, SPOCD1, FAM133A, ABCG1, TMEM151B, HSPA5, IFI44, SYT1, NRG1, AKR1C2, TET1, SCN1A, HSBP1L1, LMX1B, TPH1, SLFN13, MSTN, OPRM1, PI15, TRANK1, EPSTI1, OCIAD2, PHKA1, MAP1LC3C, AKAP3, MT-ND2, CPQ, RAB23, FMOD, RNF152, PCDHGA7, LRP8, SYT5, B3GALT5, GFPT1, PIGM, SERTM2, OAS2, IFT70A, ALDH1A1, HNMT, PRKCH, SLC38A1, CNR1, RNLS, MBLAC1, CC2D2B, ADGRG2, LRRC7, IFI44L, AFF3, LNX1, GRB14, NIM1K, GATM, THSD1, PLBD1, SEMA3E, DPYSL5, PIGB, TMEM198, ZNF470, RALYL, PHF11, GPC5, STK31, CXCL14, GJA3, RWDD2B, SMIM10, WDR35, KCNK13, ACTN2, IRAK1BP1, CXCL10, MFSD6, RSPO2, LRRTM2, ZIC1, SERPINI1, BUB1B, RGS16, RNASEL, SLC6A17, PTPRO, ATF3, AGAP2, METRN, DYNLRB2, FSTL5, HYOU1, MKNK2, ZNF589, PRMT6, EML6, RANBP3L, LPL, CTSS, MYC, GRID2, SPX, CCDC180, NOTCH2NLC, TSACC, DUSP6, ABCC2, IGSF11, NLRP14, THSD4, CADM2, ABHD1, ASB9, SELENBP1, GVQW3, OAS1, RASSF10, CNTNAP3B, CAPN14, MARCHF1, KCNJ10, RASGRP1, ARHGEF5, TAC1, CARD16, MT-ND6, JAG1, PIM1, RAPGEF5, ZNF780B, CADPS2, VWA5B1, GEN1, ZAR1L, C1orf87, SGCD, DNAJA4, SOX5, SLC26A7, HLA-DMB, GBP4, H1-0, ECHDC2, WNT2B, SIX1, VIPR2, NECAB1, ADGRL2, PDE1A, AVIL, ZIC5, CDKN1A, LIN7A, NRG3, TBC1D15, ABCB11, GTF3C6, DDIT4L, MARVELD2, LGI1, GDF7, PTCHD1, AGBL4, NASP, LANCL3, ZNF630, DDIT3, CDH20, TM4SF1, GREM2, MSMP, PABIR3, PFKFB2, DMTN, TMCC3, CCL28, SALL3, PTH2R, LRP2, UNC13A, OPN3
